Paper: PMC6203849
Source: Rummagene, which extracts columns of genes from supplementary tables. Genes are given as human symbols even where the study used another organism, and not in the table's order.

Column: 41416_2018_Article_117.nxml--Gene
Caption: In Table **1**  SNPs associated with all-cause and CRC mortality in additive and recessive models at a p-value level < 10−4 in all cancers and in colon and rectal cancer separatelyIL4RCD5PIGNSBF2SH2D3A
Genes (5): CD5, IL4R, PIGN, SBF2, SH2D3A
